Paper: PMC12494259
Gene lists read by software from the paper's tables and supplementary files (Rummagene). Names were converted to human gene symbols, whatever the organism studied; row order is not kept.

Column: pone.0332689.s007.docx-0-S4_Table-_Hub_genes_and_miRNA_list
Genes (8): EPSTI1 IFIH1 IFIT5 IRF1 IRF7 MX1 PARP14 USP18
